Paper: PMC12782545
Gene lists read by software from the paper's tables and supplementary files (Rummagene). Names were converted to human gene symbols, whatever the organism studied; row order is not kept.

Column: 17_32-6_[100340]_Supp-1.xlsx-Supplementary_Table_1_Detailed-Supplementary_Table_1_Detailed_information_for_GWAS_statistics_used_in_this_study
Genes (70): ADA ARTN AXIN1 CCL11 CCL13 CCL19 CCL2 CCL20 CCL23 CCL25 CCL28 CCL4 CCL7 CCL8 CD244 CD274 CD40 CD5 CD6 CDCP1 CSF1 CST5 CX3CL1 CXCL1 CXCL10 CXCL11 CXCL5 CXCL6 CXCL9 DNER FGF19 HGF IFNG IL10 IL10RB IL12B IL13 IL17A IL17C IL18 IL2 IL20RA IL22RA1 IL2RB IL4 IL5 IL6 IL7 KITLG LIF LIFR LTA MMP10 NGF NRTN NTF3 OSM S100A12 SIRT2 SLAMF1 SULT1A1 TGFA TNF TNFRSF11B TNFRSF9 TNFSF10 TNFSF11 TNFSF12 TNFSF14 TSLP

Column: 17_32-6_[100340]_Supp-1.xlsx-Supplementary_Table_4-Supplementary_Table_3_MR_estimates_of_the_effect_of_SGLT2_inhibition_on_inflammatory_proteins
Genes (19): CCL20 CCL4 CD274 CD5 CST5 CXCL6 DNER FGF19 IFNG IL10RB IL20RA IL22RA1 IL4 IL6 LIF LTA NRTN TNF TNFSF12
